Gene lists read by software from the paper's tables and supplementary files (Rummagene). Names were converted to human gene symbols, whatever the organism studied; row order is not kept.

Genes (779): ATM, FZD9, SOCS7, APC2, DAAM2, PPP2R2A, ADCY9, MAD1L1, BMPR1B, RPS6KA2, ELK1, EHHADH, CTBP2, RASSF5, CCNA1, PI4KA, NRG1, PFN1, BAD, UBE2I, MMP2, SLC27A4, FYN, PTK2B, PAK1, S1PR1, CDC25A, TF, SLC27A5, NCOA2, FZD2, ICAM1, IL1R1, NOTCH1, ANAPC4, ATP1B1, DVL2, GAB2, MAP3K2, FGF5, ACOX3, FOSL1, GPC4, BCL2L1, E2F5, EFNA1, INPP5A, PLCB4, BUB1, CYP27A1, ITPR1, PRKAG2, PAK2, PFN4, RAC3, JAK3, MMP7, MCM2, MAPT, CRKL, PPP2CB, MAPK8IP1, CDK6, TAB1, PFKFB4, GNAI3, MAD2L2, PRKX, CXCR1, SLC27A6, DVL3, HDAC3, STMN1, MAP3K8, PDHA1, CDC7, WNT6, PDGFRB, RASA2, CACNG4, ACACB, MAPK8IP3, SERPINE1, PIKFYVE, TP53BP2, STK3, IGF1R, CD40, CASP7, RRAGD, INPP5J, STAT2, CDIPT, FZD8, SREBF1, MAPK7, ROCK1, SOX2, PDE3B, PIP5K1A, IL6, MAPKAPK2, NR4A1, FRAT2, CTBP1, PDGFA, CUL2, CACNA1B, ITGAV, ACTB, CSF2, PPM1B, PRKCQ, WNT9A, ANGPTL4, PTK2, FGF13, LYN, FZD4, SMC1B, IFNGR1, CPT2, HK2, RGL2, PAK3, ATF2, MYD88, TRAF6, CREB3L1, ABL2, TP53, PFKP, HRAS, MAGI2, IL15, F2R, MAPK10, TEAD4, CXCL2, RASGRF2, CCNB2, TNFRSF1A, GRK3, MAPK1, NKD1, CDC16, ETS1, ARRB2, CACNG8, THRB, SP1, BIRC2, FGR, FGF19, LPAR4, AKT3, PAK6, IL7R, WWC1, CTNNBIP1, PLA2G4B, AKT1S1, DUSP10, CDS1, MAPK11, HBEGF, ARRB1, FGFR3, CPT1B, PIK3C2A, CXCR2, CXCL12, RASAL2, PTPRR, PLCE1, CCNE1, NF2, RASGRP1, BDNF, SYNJ1, LPAR3, CD14, TNFSF10, RBL1, SOD2, RAB5B, STAT5B, PPP3CA, SCP2, TAOK1, DGKQ, AXIN2, PATJ, IL6R, RPS6KA1, MAPKAPK3, MAP2K1, DNM1L, MED13L, ADCY7, ELOB, JAG1, PORCN, PAK4, ATP1A1, ITCH, TAOK2, PLTP, TNFAIP3, PPP2R2C, ERC1, PLK4, INPP4A, CXCL10, MEF2C, FZD5, GNA12, TAB3, RIPK1, CACNA1C, CBLC, TIMP1, NCF1, GNAQ, TICAM1, ATP1B3, PLD2, DGKG, VEGFC, TEC, IL1A, FBXW11, CCNB1, ID1, PREX1, CXCL14, ARAP3, CISH, CACNA2D1, ID2, MRAS, PTGS2, PIP4K2B, FPR1, PLCG2, GABARAPL1, LATS2, PDGFC, RIGI, DKK1, APOC3, MAP3K4, LAMTOR3, AGAP2, BCL3, TFRC, INPPL1, FGF11, PRKAR2B, SIPA1L3, MAPK8IP2, CAMK2D, RAP1B, PRKAR1B, PRKAG1, ANGPT4, SMC1A, TBC1D4, CALML3, PLCB1, XIAP, P2RY1, CARD11, PRKCE, PLCB2, SOCS1, ULK2, CDC27, CD8A, HDAC1, TBK1, ADCY3, RAC1, PLAU, BRAF, PIK3CB, MAP3K7, CHEK2, TRIP10, CACNB3, SYNJ2, BTC, DUSP8, SH2D2A, MYC, GNG11, RICTOR, CCL2, ABL1, TCF7L2, MET, PIP4K2C, PRKCA, RPS6KB1, HSPA1A, TGFB1, MAP2K6, ENO2, TNF, PIK3R3, LPAR2, NRAS, TGFB2, GNG10, GNB5, SFN, MAP2K5, ITGB1, MAP2K3, PIK3CA, PRKAB2, AMOT, TRADD, PPARG, ATG12, RGL1, AFDN, CXCL1, PTPN1, RUVBL1, BCL10, IL1R2, VCAM1, RALA, FBP1, TNFSF11, CDC42, PPP1R3F, CXXC4, CBL, CSNK2A1, PRKACB, ULK3, FLNC, ANAPC2, NTRK2, IRAK1, PPP3CB, EGFR, ITPR2, LTB, GLI2, PLA2G4E, FZD10, FKBP5, NCOA1, FGF2, CACNB4, MAP4K2, CCL27, EXOC2, SIPA1L2, RELB, CACNG7, PPARD, PIP4K2A, PYGB, ANAPC11, CDKN2C, MAP3K12, WNT5A, DVL1, ROCK2, PRICKLE2, MED14, SMAD7, DAXX, PRKAA2, NOD2, ARAF, ALDOA, PLA2G2A, FZD1, INPP5D, PLK1, CTNNB1, PPP2CA, RASAL1, MMP1, DUSP5, EGLN1, FYB1, RAPGEF2, RRAGB, SMAD2, FLNB, MKNK2, RALBP1, TLR4, CPT1C, VANGL2, ARNT, CCN2, HSPB1, FOXO6, CASP10, TEAD2, ORC1, RASA1, SOCS5, VEGFA, HDAC2, YWHAB, E2F4, CD36, NFKBIB, DUSP3, CCNH, SORBS1, TP73, FOXO3, ORC3, THBS1, PLAAT3, ORC2, RAB5A, ITGB2, HKDC1, NFATC2, CSNK1D, SLC2A1, CSNK2A2, ACACA, TAOK3, GYS2, WNT11, VEGFB, CDK7, KIT, EGLN2, ME1, CXCL3, PLA2G4A, AXIN1, STRADA, MAP3K11, RASGRF1, EPHA2, RAC2, PPARA, CXCL8, LLGL1, SHC1, DUSP1, E2F1, PRKAR1A, CCND1, BPNT2, PLK2, GNG12, CDKN1C, SHC3, CSF1, TIAM1, ECSIT, NOTCH3, NFKB2, BUB1B, EIF4E2, CDC25C, SLC16A10, DBI, CRK, PPP1R3C, CAB39L, BIRC5, IKBKB, SLC27A1, PIAS4, IKBKG, ADORA2B, SKP2, PDGFRA, MAP2K4, MAPK13, PRKAA1, BIRC3, PLA2G6, TSC2, RRAGA, RASA3, HSP90AB1, OCRL, CSNK1A1, IMPA1, GRK6, BMP2, ACSL4, PARD6B, MAPK14, DLG1, CASP3, CCNA2, ULK1, FLOT2, RPS6, MLST8, BAMBI, THRA, SIRT1, LCK, CCR7, DUSP2, WNT5B, IL1B, CPT1A, FADS2, CSF1R, PLA2G4C, NR1H3, IFNGR2, DUSP9, PPP1R3B, RHOA, TFDP2, GNG4, MOB1B, WEE1, PKMYT1, INPP5B, ETS2, WNT3A, ATF4, PLCG1, RASGRP3, TCF7L1, STAT5A, TLN2, MECOM, PGK1, CDC20, NF1, JUNB, SLC2A4, CREB3L2, DBF4, BMP8B, MTM1, NKD2, MOB1A, PHKA2, INPP1, GNAO1, RRAGC, MED12, PHKG2, PLCB3, WNT7A, NLK, IRF1, TEAD1, EIF4E, ACOX2, PXN, GADD45A, CCND3, CFLAR, IMPA2, RCAN2, PLCD1, SNAI2, SPHK2, SCD5, CBLB, GRIN2A, CCL22, IL18R1, NCK2, CCL5, PGAM5, NCOR1, PFKL, NFKBIE, CCNE2, VANGL1, MAPK3, DLG4, CXCL9, IRAK4, MAP4K4, MCM5, TH, CCL26, KITLG, MAP3K1, ACSBG2, VASP, STK4, GRK5, MAPKAPK5, MAP3K20, CASP8, HSP90B1, MAGI1, PRLR, PRICKLE1, DUSP7, PFKFB3, SMC3, NGFR, MCM7, SMAD1, MLKL, TAB2, CHEK1, RAPGEF6, RPS6KA6, IRS1, RB1, DRD2, GNB4, TNFRSF11A, STK11, RASSF6, E2F2, CXCL11, SPHK1, CDKN1B, PFKFB2, RAP1GAP, YWHAG, FASN, ANAPC5, SLC27A2, PARD6A, PRKD2, LIPE, WNT3, BCL2, LPAR1, SENP2, CACYBP, DDIT4, STAT1, SIN3A, RELA, MAP2K7, NTF3, RHOQ, PARD6G, PIK3C2B, KAT2A, TRAF2, TCF7, EREG, CDC26, INPP4B, RAPGEF1, MAP2K2, TNFSF14, PARD3, CREB5, SOCS6, LRP6, NGF, AKT2, PRKACA, ACADM, RPS6KB2, WNT10B, CACNA2D4, KSR1, CCL20, RPS6KA3, MAP3K5, SFRP1, PTTG1, SGK1, CREB1, TGFBR2, PPP3R1, PIP5K1C, WTIP, EIF4B, OLR1, JUN, PIK3CD, MED24, PRKAR2A, FGFR4, ATP2A2, CACNA2D3, FGFR1, ACSL5, MAP4K3, PPP2R1A, YWHAH, RPS6KA4, GYS1, TBL1X, STAG2, STAT3, ESR1, CCND2, SRF, BCL2L11, LHB, DGKA, CACNA1S, CTNNA1, SOCS2, PFN2, CDC14B, BNIP3, WNT7B, PTPN11, FZD6, EIF4EBP1, ITGA2B, MAGI3, RRAS, JAK2, LEF1, CDS2, WNT4, RASSF1, SKP1, CDC23, PI4K2B, GNB2, PRKCD, FGFR2, SLC16A2, HMOX1, KAT2B, PPP1CB, ACSL1, CDC45, RAP1A, TRAF1, PDGFB, WNT2B, FZR1, PLA2G12A, BCL6, PLCD3, RAPGEF5, PDGFD, EDN1, PHKB, CAT, GADD45B, DGKI, PDK1, SIPA1, RALB, ILK, SCD, GNAI2, RAG1, FKBP4, GNAS, MAD2L1, INSR, FLNA, FOXO1, VAV2, DLG2, FOXO4, MED16, WNT16, RXRB, YWHAE, RXRA, ADCY6, CAMK2B, PIK3C3, FZD7, BMPR2
Column: 41598_2017_19010_MOESM15_ESM.xlsx-ZsG_vs_LN1-Unnamed_224
Caption: and interactions with the extracellular matrix (ECM) than ZsG cells (Supplementary Tables 7A and **7B**)  Supplementary table 7B

Genes (1009): CDC42, CLDN3, SUGT1, NF2, IMPDH2, CHEK2, RCAN2, CALML3, PMS2, DFFA, PGAM5, CCND2, GTF2H2, CXCL3, RNASEH1, PAPOLG, TEAD4, NOD2, CD82, GUSB, MGRN1, WWC1, CXCL8, ENPP1, LSM4, FZD4, LEF1, ATG10, GTF2H1, BCL3, ATG16L1, TGFBR2, PFKL, ATG4B, ATP1B3, NTF3, ABCA1, S1PR1, NCAM1, ARRB1, TCF7L2, SHC1, CCNB1, AXIN2, LCK, ABL1, WBP11, CSNK1D, SOCS1, GTF2H2C, SMAD1, PMAIP1, CDA, CARD8, RHOBTB1, MUTYH, CUL2, XRCC1, THRB, PRPF4, CDC25A, GSTO1, GNG11, HSP90AB1, CLDN4, MYD88, IL1R1, BPNT2, ARRB2, APAF1, PPP2CB, TEAD1, STAT5B, PLCD1, CXCR2, STUB1, TNFRSF10D, SART1, IRAK2, PPP2R2A, UPF1, FZD9, IDH1, CARD11, CYP2S1, IL18, ZMAT3, IL1B, MAPK10, RBL1, PLCB2, IFNGR1, PRLR, TP53BP2, GLUD2, STAT2, TCF7L1, UNG, HLA-DOB, PPP2R5A, WNT5A, SSU72, GPX7, NEIL2, E2F5, PDCD1LG2, FOXO4, NLGN4Y, PAK2, BIRC3, CDC23, IMPA2, ATG7, CDC7, ARHGDIB, VEGFA, SNRPA, POLR3D, LTB, NRCAM, PPM1D, TREX1, MUS81, MAP2K3, RPS6KA1, BECN1, NCOA2, GGT6, XIAP, RNASEH2C, AKT3, TEAD2, POLR3E, DPYD, LYN, PI4KA, ADCY7, PABPC4, PDHA1, MED14, HNRNPU, IRS1, PRPF8, PLK4, CDS2, WDR33, JAK2, ABCC9, GGT1, UBE2O, UBE2I, KEAP1, L1CAM, MAOB, CD40, SMURF2, CPSF4, POLD2, PPP3CB, PLK2, TRAF1, CUL7, WNT3, UBE2A, PABPC4L, ADH5, SYNJ1, SYMPK, RB1, CLDN15, PDK1, AKR1C1, AOX1, UPP1, CUL4A, MAPK11, G6PD, CXCL14, POLR3G, NXT1, SF3A2, PLCG1, IMPA1, SMC3, ENO2, GGT5, CDK6, TXNDC12, EIF4A3, ITPR2, TRIP6, GABARAPL1, PPP2R5B, SRSF9, BIRC2, NLK, ABCD1, ZMAT2, MAP3K7, GNAI2, PHF5A, CCNA2, RPA3, TNFRSF1A, PRKACB, TH, SIGLEC1, GTF2H4, HMOX1, HRAS, UBE2G1, ABCA5, CDC27, EIF4EBP1, TAP1, WNT11, IL1A, GSTM3, DGKI, RXRB, FBXW7, PIKFYVE, NFATC2, ADAR, PRKAR2B, TRAF2, VCAN, STAT3, SOCS7, PIAS2, JUN, DGKA, PIK3CD, PRKCQ, UBE4B, GGT7, ULK2, SF3B4, IL18R1, SESN3, ORC3, ACP6, POLE3, ADCY9, MAGI2, INPP5B, NOTCH1, GLS, CDC25C, GNB2, MAPK13, CREB1, CSNK2A2, IL6, NCK2, CAPN2, CPSF3, FRS2, ATM, MED12, CREB5, DDX39B, TXNL4A, MAD1L1, RAC2, BIVM, GADD45A, PFKP, AQR, UBA2, JUNB, MKNK2, SLC2A4, DGKQ, MSH2, MAPK14, ALDH3B2, CDK7, CBLC, RNASEH2A, TCERG1, PGK1, FZD5, UBE3B, TOP3A, ID1, DVL2, RFK, PPIL1, APC2, TF, PAK3, MYC, MAP3K5, WNT7A, ACTB, NAT1, PML, JAM3, DAZAP1, ERCC1, RBM8A, WNT6, SHC3, CNTN1, PRDM4, NTNG2, TAB2, CDKN1C, IMPDH1, TCF7, FZR1, CTNNA1, CCNH, NECTIN1, TYMP, TOP3B, MPZL1, CD72, TIAM1, STEAP3, NLRP3, GSTO2, SOCS5, ETF1, GNAI3, PLCE1, IL6R, PAK6, SGK1, SOCS6, SRSF7, EXO1, MAP2K6, FZD8, RBMX, SDC4, ITGAV, SKP1, CFTR, ESR1, WNT2B, TRIP12, CHERP, SH2B3, PXN, EIF4E2, ATG5, THRA, CDH3, NCBP1, PPP2R5D, NLRP1, SIN3A, PIK3C2A, NKD1, TNFSF11, ABCB6, SELPLG, MED24, GRK6, SMNDC1, ITGA6, RAD23A, UBE2K, CCNG1, PLCG2, CDC34, IDH2, PRKX, ICAM3, NECTIN3, CDS1, BID, ERCC2, PRKAB2, POLD3, LIG1, MCM7, IKBKB, SESN2, IRAK1, RAP1A, TNFRSF10C, PRPF31, SMG5, CLDN9, XDH, GLUD1, SYNJ2, UBE2Z, RPS6, NFKBIE, YWHAG, F11R, RFC2, CREB3L2, CASP7, IRF3, SHISA5, UMPS, RHOA, MTM1, GSTP1, PTK2, UBA7, NFKBIB, POLD4, AIM2, DFFB, EFTUD2, UBE2L6, THOC3, CD86, PTPN11, STK3, DCLRE1C, BMP8B, IL7R, CXCL12, CADM3, RPS6KA2, CCND3, SMAD7, SMAD2, PRPF3, PPP2R1A, JAM2, GCLM, XAB2, PIP5K1A, TBK1, CUL4B, ABCA7, NLGN2, YWHAE, TNFAIP3, PRKAG2, ITCH, MOB1B, IRF1, ARAF, CARD6, SESN1, WNT9A, NEO1, BAX, PERP, HLA-C, TNFSF10, EIF4E, CAMK2B, STAG2, TNFSF14, VAV2, ANAPC2, CLDN23, GSTA4, RPS6KB1, RPS6KA6, CCN2, PLCB3, OGG1, ITGB7, RPA2, PLCB1, GTF2H3, SLC16A2, PCF11, PCBP1, UBE2R2, ABCB1, PPP2CA, EDN1, CCNA1, RAG1, CD276, NTRK2, TNF, RIGI, BIRC5, GMPS, ABCC10, RRM1, VCAM1, SOX2, FMO5, ORC1, ITPA, ANAPC11, CD81, PRKAA1, PTTG1, PLK1, BUB1B, SRSF4, STAT1, BMP2, GNB5, XRCC6, CCL2, INPP5D, PLCD3, ACP5, WEE1, SRSF1, KIDINS220, CD14, BCL6, FZD6, PREX1, SMURF1, LAP3, SNRPD1, BUB1, SNRPC, WNT7B, IL15, PIK3C3, SFN, NOTCH3, MAP2K7, CD274, UBOX5, HLA-DPB1, BRAF, TIMP1, HERC4, CLDN1, PIP4K2A, POLE, ATG4D, HDAC1, WNT10B, ITGA4, LATS2, RNMT, UBE2G2, MAPKAPK2, THBS1, JAK3, ABCC4, PI4K2B, ABCA2, IRF7, MGST2, PABPC3, CDKN1B, PIAS3, MAPK1, HNRNPK, TAB3, EGFR, DBF4, YWHAH, CFLAR, ADCY3, WNT16, PIP4K2C, BCL2L1, CDH2, CCL22, ERCC6, NCAM2, PABPC1, PARD6G, RELB, MOB1A, POLD1, INPP5A, CCR7, PLA2G4B, WWP1, HLA-DRA, UBE2M, RAD50, ABCA8, ATG4A, CDH4, SOD2, FZD1, VTCN1, RBM22, GLI2, TRA2B, CXCL10, MSH3, CCL27, GPX8, XRCC4, NCF1, FOXO6, JAG1, UGT1A6, HERC3, ERCC5, PELO, POLA1, WNT3A, CSF2, PLAU, PIK3R3, CADM1, LSM7, NEGR1, INPP4A, CXCL1, CASP8, CYP1A1, CSF1, DGKG, ANGPT4, FOXO1, EGLN1, PSEN2, CASP6, ADGRB1, FZD2, ATF4, TLR4, ATG4C, RASGRP3, CRK, FGR, LHB, BIVM-ERCC5, ID2, CSTF2, CDC20, TRIM37, E2F1, SF3B6, PIK3C2B, UBE2D2, THOC1, MAOA, FYN, TEC, PAK4, CNTNAP1, CBLB, ATP1B1, FZD10, GADD45B, DDB2, CDC14B, CCNE2, LSM3, PFKFB4, CDIPT, POLR2L, PFKFB2, EI24, RASGRP1, SRSF2, GGCT, BEX3, NRAS, BMPR1B, CSTF1, SDC1, UBA1, AKT2, PRIM1, LIG4, CREB3L1, PABPC5, STAT5A, SPN, INPP1, USP39, ARNT, RPA1, MAGED1, CCNB2, ITGB2, CDKN2C, HSP90B1, DDB1, GCLC, HLA-DMA, UBE2Q2, INSR, NFKB2, LLGL1, PRKACA, POLR2H, CXCL9, MSI2, RAP1B, POLR3K, NAA38, PYM1, PPP3R1, PPP2R3A, SNRNP40, SNRNP27, HLA-B, BDNF, PPIL2, NOD1, SERPINB5, ICAM1, MCM5, HBS1L, ULK3, SAE1, CTNNB1, ERCC8, POLM, MAVS, ABCG2, DET1, ULK1, TDG, PIK3CB, OCRL, EME1, CCL26, PIP5K1C, SORT1, TRADD, RAC1, ABCB7, CISH, PRPF19, MAP2K5, SNAI2, MAD2L1, NCOR1, PRKAA2, KLHL9, SRSF3, PPP3CA, PPP2R2C, GSS, UPF2, HLA-A, DLG1, KLHL13, BLVRB, SOCS2, MAPK7, SRM, CXCL2, IKBKG, IL1RAP, ROCK2, IRAK3, STING1, CAMK2D, CXCL11, LRRC4B, MAG, PATJ, ORC2, UBE2J2, U2AF2, CCL5, BMPR2, SNRPE, EPHX1, MAPK3, CDC40, CCL20, AGAP2, RAD54L, PLA2G4E, CAT, AMOT, SDC2, TNFRSF10A, ENDOG, RASSF1, IGFBP3, PVR, RASSF6, SERPINE1, SMC1B, SMC1A, SELL, ANPEP, ROCK1, RFC4, NRXN2, SKP2, INPP5J, CYP1B1, RELA, DHX15, HLA-DPA1, SSBP1, IKBKE, ANAPC4, BCL2L11, TSC2, E2F4, SLC16A10, STK11, IL15RA, PRKCE, MPG, FBXW11, PTK2B, AXIN1, DAPP1, PTPRM, GSTM4, PRKCA, HKDC1, CDC45, FMO4, BUD31, NEDD4, WNT5B, SF3B5, ATP2A2, RPS6KA4, RFC1, ALDH1A3, CASP10, BCL2, PAK1, WNT4, DDX23, VEGFC, PPP1CB, TFDP2, DNM1L, MID1, STK4, CHEK1, PRPF38A, SIRT1, MED16, MEFV, TP53, PRKAR1B, PIK3AP1, GRK5, UCK2, NGFR, AIFM1, NEIL1, POLR2F, RPA4, RIPK1, CASP1, ANAPC5, TGFB1, TFRC, ABCA6, TRAF6, ALYREF, AKR7A2, CARD9, BNIP3, SNU13, INPP4B, PLA2G4A, POLR1C, HDAC2, TBC1D4, UBA6, TP73, PGD, ATF2, PLA2G4C, RAPGEF1, YWHAB, SDC3, NECTIN2, E2F2, HNRNPA3, HDAC3, CCDC12, PLRG1, NCOA1, SNRPD3, CTNNBL1, RAC3, PPIE, EGLN2, PRPF38B, ATG3, GAB2, CDH15, ATP1A1, ALDOA, MAP3K1, DLG2, ITPR1, GNB4, TNFRSF10B, RPS6KB2, SMUG1, NTHL1, DLG4, DDX46, POLR3C, GTSE1, UBE2D3, POLL, ACP3, CBL, ERC1, NEIL3, CD22, ERBIN, ITGB1, BCL10, ODC1, HLA-DQB1, TAB1, CD8A, HSPA1A, PTGS2, HPRT1, MAP2K2, PIAS4, FOXO3, KAT2A, NGF, UPF3B, PIP4K2B, ALCAM, PRKCD, SF3B1, NFASC, TICAM1, NXT2, CDC26, CRKL, PIK3CA, FIP1L1, RHOBTB2, APEX2, DVL3, CDC16, CXCR1, GNG10, SLC2A1, PLCB4, WDR82, IGF1R, MED13L, ABCA12, IRAK4, PARD6B, GLG1, NEDD4L, CETN2, ATG12, UBE2W, HLA-G, ABCG1, TNFRSF11A, PFKFB3, PKMYT1, GNG4, IFITM1, CASP3, DHDH, TP53I3, ABCB8, MAD2L2, MLKL, IFNGR2, ATG13, HSD11B1, PRKAG1, BAD, PARP4, HK2, CCNE1, MCM2, GSTK1, CCND1, CSNK2A1, ELOB, CES2, POLR2E, PRKAR1A, GRK3, DVL1, PYCARD, MAP2K1, FLAD1, MAP2K4, WTIP, INPPL1, TGFB2, GNG12, PRKAR2A, GSPT1, OCLN, PARD3, KAT2B, POLE4, DHX16, LSM2, RPS6KA3, RXRA, UBE3C, FZD7, CAMK4, MAP3K8, PARD6A, ADCY6
Column: 41598_2017_19010_MOESM15_ESM.xlsx-ZsG_vs_LN1-Unnamed_226
Caption: and interactions with the extracellular matrix (ECM) than ZsG cells (Supplementary Tables 7A and **7B**)  Supplementary table 7B

Genes (755): VEGFB, FZD1, ORC2, APC2, GMPPB, TGFB2, ALDOC, NF2, PPP2R2A, PAK2, POLR1E, TGFB1, PLCE1, SLC2A4, CPS1, DVL1, ST6GALNAC5, PPARD, MGLL, CTNNB1, ACO1, SCD, PLCB4, BTD, ANAPC4, ORC1, PPP2R5D, ANAPC11, RAB5A, PRKACA, RPIA, CCND3, RASGRF2, GADD45B, TGFBR2, CSNK1D, POLR2E, PFKP, PARD3, SGK1, RRM1, SHC3, RRAS, HRAS, EXOC2, CCNB2, GALNT2, TEAD4, CHKA, CCNE1, EPHA2, BIRC5, ERCC2, CAB39L, AK3, PAPSS2, MAGI3, POLR2D, GTF2H2C, CETN2, TP73, CPT2, ATM, CDKN1B, IMPDH1, PI4KA, SMC3, MAP2K3, CHEK1, ACSL5, PTTG1, PRKAA1, MAD1L1, PDGFA, RNASEH2A, ALG12, LPAR2, HPRT1, FGFR1, CDKN2C, POLE4, GALE, LATS2, HK2, STAG3, CYB5R2, EIF4B, RAB5B, PAK3, HDAC1, RPN1, LAP3, IL7R, NT5E, G6PD, RASGRF1, ST3GAL2, MYC, ATP6V0C, VASP, RRAGA, GAMT, BUB1B, F2R, RASA1, RASA3, HEXA, MAPK1, PKMYT1, POLR1C, GALNT1, VAV2, GUSB, STAT5B, NLK, CCNA2, WNT7A, YWHAH, GALK1, B3GALT6, FBP1, UAP1, POLR2L, SMC1B, SMAD7, GLUD1, RFC4, TYRP1, B4GALT7, STT3A, PDE2A, SERPINE1, ALDOA, PGLS, GART, CA12, BAD, PPP2R1A, MRAS, FBXO43, PFAS, ENTPD1, ID2, PIK3CA, GNAI2, MAP2K7, EHHADH, RASSF6, PARD6G, LDHC, CA13, RPS6, UCK2, POLD2, POLR3K, POLR1H, SIPA1L3, ACTB, RBL1, FPR1, WNT6, HKDC1, PLA2G7, DBI, NANP, DERA, NPR2, CDC16, CA5B, PLCB1, MGAT5, FOXO6, UGDH, SFN, BUB1, ENTPD3, CALML3, PIGT, POLE3, CYB5R1, SARDH, NRAS, TXNRD2, AKT2, HDDC3, FGF2, FZD5, GNB5, CDKN1C, WNT16, SKP1, HEXB, PXN, ME1, NF1, EIF4EBP1, AXIN1, GAD1, STK3, PLK1, ERCC6, FZR1, DHODH, ADA, WNT10B, ADSL, NPL, CCNE2, TEAD1, MCM7, PGM3, PFN4, NAGK, GABARAPL1, NT5M, CDA, RALA, GNG11, RNASEH2C, MGAT1, PPARA, GALNT4, ACOX3, ANAPC2, RAPGEF5, DBF4, BIVM-ERCC5, RPA2, GAB2, GUCY1A2, AMPD3, CYP27A1, PRPS2, BTC, P2RY1, DRD2, MAPKAPK2, MGAT5B, NME3, CA8, STAG2, SOX2, BCL2L1, KIT, HDAC2, SDSL, CSF1, COX6B1, BCL2L11, SYNJ1, IL6, STRADA, CTNNA1, OGDHL, SNAI2, DDB1, GNPDA1, PLA2G4E, GLUL, ULK2, POLR3G, ADCY7, MAPK13, YWHAG, SCD5, NUDT16, POLR2F, THBS1, RAP1B, PDE7B, MPI, ACSL1, PKM, PRKCA, RASGRP3, FOXO3, PLCD1, POLE, CDC14B, PLA2G12A, EREG, GNS, CANT1, RPE, BMPR1B, AMPD2, CHEK2, ACSBG2, FZD7, GFPT1, INSR, GTF2H2, RHOA, CCNB1, SMC1A, GNB4, ANAPC5, FZD4, CPT1A, PDGFRA, JUN, AXIN2, UPRT, POLR1B, RFC2, PPP1CB, WNT7B, CAMK2B, PLK4, FZD8, CRKL, GLI2, PPAT, CCN2, B4GALT1, PFN2, ALDH9A1, ANGPT4, TXNRD3, DLG2, RAPGEF6, PTK2, PRKACB, CBLB, ATP6V0D2, RALBP1, RGL1, NT5C3A, FGFR4, C1GALT1, POLR2G, CA2, PATJ, TRAK2, LPAR1, SMAD2, AFDN, ENPP1, PLTP, CUL4A, RAP1GAP, PPP2R5A, STAT3, IRS1, RELA, SHC1, DPYD, PGD, XDH, RASA2, POLR2A, ST3GAL6, OLR1, BNIP3, FZD9, DVL2, GNB2, CDC25C, PAK1, PDE6D, PDGFB, RPS6KB2, LIG4, DVL3, NUDT2, BMP8B, IMPDH2, CERS5, IMPA1, GTF2H3, VEGFC, CHSY1, POLR3D, FYB1, RPS6KA3, ABL2, PLCB3, PARD6A, PAK4, FCSK, PDE5A, ALDH18A1, PLA2G4A, PIK3CB, PLCG1, CD38, SORBS1, YWHAE, RASAL2, RRAGC, XRCC6, PLA2G2A, CCND1, RPA3, PARD6B, ADORA2B, LEF1, CCNH, GUCY1A1, GUCY1B1, PPARG, S1PR1, BIVM, PRKAG1, POLD3, MAPK11, BRAF, RASGRP1, PIK3R3, WEE1, CDC42, PNPLA2, SIPA1L2, BMPR2, FGF11, MAP2K4, PFKL, TP53, NUDT5, TCF7L1, POLR2H, SOD2, ETS1, DLG1, GNG12, SIPA1, ILK, ABAT, CDC25A, APOC3, BCL6, NDUFA1, PPP3CA, APIP, RXRB, RENBP, RB1, CMAS, CMPK1, PRKAA2, EXT2, ADPRM, PLAAT3, AKT3, MCM5, ACADM, POLR3E, RFK, RRAGD, WNT2B, BPNT2, FADS2, MGAT4B, LLGL1, FZD2, CDK6, POLD1, CPT1B, RAD23A, PIK3C2A, RASAL1, WNT11, GNG4, CPT1C, LPIN2, TYMP, GTF2H4, PGM2, BIRC2, IKBKG, CKM, RPA1, MAPK14, RPS6KA1, EFNA1, TCF7L2, UGP2, GRIN2A, ADCY6, POLR1F, FGF5, MCM2, NGFR, IKBKB, NR1H3, FGFR3, ERCC8, CDK7, ENTPD8, SIRT1, MAPK10, AGAP2, FOXO1, UMPS, ARAF, ITGB2, NPR1, PMM1, YWHAB, FGF19, DGKI, PAICS, PTPN11, CSF1R, E2F2, SGO1, RALB, FZD6, SLC27A4, PLK2, TALDO1, PDE3B, ARAP3, RPS6KA2, PDGFRB, AK5, PDE1C, GNAS, DDIT4, RAG1, ACOX2, AR, PPP3R1, MAGI2, RASSF1, MAPK3, ETS2, PPP3CB, TUSC3, SKP2, RRAGB, ADK, ENTPD2, KITLG, NANS, AMOT, PIK3CD, WNT3, RGL2, PRKAB2, RFC1, MAOA, DDB2, PDE4B, ITGA2B, MMP1, MAN1A2, CDC23, ATG12, GMPR, PLD2, GTF2H1, SLC27A2, RPA4, CAD, ENTPD4, STK11, GUCY2C, LPAR4, PFKM, TLN2, POLD4, CCNA1, PAPSS1, GLUD2, CMPK2, DCLRE1C, FZD10, FAH, MET, CRK, TXNRD1, PDGFC, PMM2, CDC26, HBEGF, POLA1, SSBP1, PPP2R5B, IGF1R, NCK2, TSC2, RXRA, CDS2, AK4, TYMS, B3GALT1, RICTOR, ANGPTL4, CTPS2, CCND2, NT5C2, STT3B, DCTPP1, DGUOK, EIF4E2, NME1, FGFR2, PLA2G6, POLL, LIG1, MAP2K6, FGF13, PAK6, POLR2B, MAGI1, NSDHL, SPHK1, DCK, AKT1S1, CBL, SLC27A6, PGM1, TCF7, TP53BP2, ITPA, RAPGEF1, CAMK2D, NME1-NME2, WNT4, ID1, DOLK, ADCY3, VEGFA, AK2, DLG4, RAC2, NME2, TEAD2, RASSF5, GFPT2, POLM, CDC7, ATIC, PDGFD, PPP2CB, RAPGEF2, PRKX, KSR1, TKT, CUL4B, CDC27, SCP2, CD36, TNF, EGFR, RAC1, ITPR2, ERCC5, STAT5A, E2F1, DTYMK, ERCC1, FOXO4, PLCG2, NGF, H6PD, CDC20, FBXW11, PDE4D, GMDS, PRUNE1, PRKD2, ITGB1, SLC27A5, GPAT4, PFN1, ABL1, WTIP, PLA2G4B, MAP2K2, RAP1A, NRG1, ITPR1, WNT5A, MAD2L1, GNAQ, GNAO1, RNASEH1, FPGT, WNT3A, POLR3C, E2F5, GMPS, GANAB, GADD45A, NTPCR, TNFSF10, PPP2CA, MOB1B, PPP2R2C, MLST8, MAP2K1, SMAD1, CBLC, TIAM1, ACSL4, ORC3, NT5C, CYB5R3, DEGS1, PRKAG2, PLCD3, WWC1, CAT, XRCC4, STK4, TFDP2, NKD1, SLC27A1, GNG10, RAD50, PLA2G4C, ULK3, WNT5B, HGSNAT, PTGS2, HSPB1, CDC45, RPS6KA6, NFATC2, ATP6V1H, ADCY9, MAPKAPK3, GNE, EIF4E, PIP5K1A, CA9, GALNT7, LPAR3, ULK1, TBK1, WNT9A, SH2D2A, PRIM1, APRT, RPS6KB1, ADPGK, ALG11, GNAI3, ELK1, RAC3, UPP1, MAD2L2, HPSE, CPEB1, PLCB2, SPHK2, MOB1A, NME7, FBXO5, GFUS, BMP2, PDE4A, E2F4
Column: 41598_2017_19010_MOESM15_ESM.xlsx-ZsG_vs_LN1-Unnamed_228
Caption: and interactions with the extracellular matrix (ECM) than ZsG cells (Supplementary Tables 7A and **7B**)  Supplementary table 7B

Genes (777): ATP6V0C, IL7R, WNT6, PAK2, PLCB1, MAPK10, UQCR11, CSNK1G1, CALML3, PPP2R1A, AP2S1, ATF4, UQCR10, EGLN1, DTX3L, TLR4, STAT5A, CACNG4, PRKACB, MT1E, CACNG7, PPP1R12C, CXCL2, IL20RA, PFKFB2, TRADD, CACNA2D1, SPRED1, FGFR4, PSEN2, IL13RA1, PDGFD, PLA2G4E, TPM3, LAMC2, EGFR, PGK1, MAP3K7, CACYBP, CDH4, RAP1A, PDGFRB, GUCY1A2, CUL2, OXTR, NECTIN3, COL3A1, CLDN1, WNT5B, RFNG, FGFR1, CD47, GAB2, DLL3, ADCY3, SOCS5, PLAAT3, ATP6V1F, FZD8, MAP2K2, PTGS2, WNT7A, STX2, ITGB4, RPS6, IL2RG, CBLB, SCN5A, CNTF, GHR, FGR, SHC1, PFKFB3, DYNC2H1, CBLC, FGF11, UQCRH, STAT2, GNAO1, AXIN1, SOCS2, ITGA4, AP2A2, ATP6V0B, ETS1, CREB1, CTBP2, SH2D2A, SCNN1G, IL13RA2, MYL6, CXCL9, NGF, CLDN3, SHC3, PLCB4, CLDN9, ADORA2B, ELOB, CBL, PLA2G6, RAPGEF5, COL4A1, SPRY4, ATF2, HMBS, THBS2, JAG1, ACTG2, SLC9A6, PLCG2, VCAM1, FGFR2, HSPB1, PTCH1, GABRG2, FZD6, CAMK2B, MT1G, IL6R, CASP3, ICAM1, MME, RAC3, SOCS1, ITGB7, GNG12, STK36, DVL2, GAS1, ITGB6, MAP2K1, PAK3, CD276, RASAL1, SKP1, TPM2, NOTCH1, CCR7, TP53, PDCD1LG2, MAP2K4, TBL1X, ARRB2, LYN, AGRN, TAB2, MAPKAPK3, ATP2B4, IL15RA, PPP2R5B, CADM1, LAMC1, ITGAV, STEAP1, CISH, PLD2, ACE2, SDC1, DAGLA, NLGN4Y, WNT16, DTX4, PDGFB, ABL2, SOCS7, HLA-DMA, NPR1, LAMB3, GNB5, NAPA, PLA2G4B, RASSF5, PPP2R5D, DCTN4, COL1A1, CDH3, TRPM2, KAT2B, RAB5B, PORCN, CCL26, SPRED2, PTPN11, SDC3, HLA-C, GNB4, TRAF1, ITGB1, SERPINE1, FZD7, MYLK, JAK2, ITGA1, RAC2, GABRA3, DNM1L, STAT3, PRKX, ATP6V0D2, NECTIN2, HDAC2, CRK, IGF1R, ATP6V0A4, SLC2A1, TIMP1, VTCN1, TFRC, CSNK1G2, TAB1, LAMA3, CASP8, KCNJ12, IFNGR2, CD44, SLC31A1, RIPK1, ITPR1, ARHGEF11, LAMB2, ADCY9, PLCE1, UROD, COL5A1, IKBKG, CACNA1B, BLVRB, KAT2A, HSD11B2, CSF1R, CD36, CREB5, UQCRC2, APH1A, MLKL, GNG10, RELA, PTK2B, NF1, FGF2, IKBKB, PLA2G12A, VEGFC, GABRG1, MAG, UQCRQ, VCAN, PAK4, CACNB4, L1CAM, ETS2, RAB3A, UNC13B, NLK, CDH2, PLA2G4A, CLTB, UGT1A6, CREB3L1, TRPM7, ATP6V1E2, ITGA11, STAM, DVL1, TNFAIP3, SPP1, GNAS, RAMP2, LHB, MAP2K3, PPP2R2C, IRS1, RASSF1, CCL22, ARNT, FBXW11, CCND1, IL2RB, RPS6KB1, HRAS, DAAM2, AGT, GABRQ, MAPK1, PIK3R3, MAP2K7, JAM3, SPHK1, THBS3, NKD2, ENO2, RASA1, CLTA, JAK1, NLGN2, ATP6V0E2, ADRB1, F11R, HLA-DQB1, CTNNB1, CSNK1A1, INSR, FGF19, TH, HLA-DPB1, STX1B, MET, TCF7L1, MPZL1, ANGPT4, PIAS2, ATP6V0D1, VAV2, IFNAR1, COX10, PRKAA1, SNAP25, FZD2, ROCK1, EIF4E2, FOXO3, PRKAA2, HK2, BIRC2, TNXB, THOP1, SPRY2, CAMKK1, UNC13A, DNM1, ADRA1D, TNFRSF1A, MT1F, NTNG2, NPR2, ITGA5, ITGA10, PREX1, PDGFC, NCSTN, COL2A1, FOSL1, NOD2, STX3, PIK3CD, WNT5A, MAPK7, BAMBI, EEF2, ITGA7, PVR, FZD4, NUMBL, UQCRC1, PRKAG1, HLA-G, CD40, WNT7B, INPP5D, ATP1B3, CACNB3, AKT2, REN, ATP6V0A1, GNG11, CSNK1G3, CCND3, GNA12, ITCH, VDR, NEDD4L, COX5B, PPP2R5A, COX7A2, COX7B2, ATP6V1B1, STAT4, STAT1, FZD9, MYL9, ATP2B1, GRK3, ITGA6, FN1, TAB3, PLCG1, PFKFB4, GNB2, CAMKK2, SELL, HMOX2, IL11, BCL2, CTSA, IL20RB, TYK2, CSNK2A2, WNT3A, ITGA2, SCNN1A, GABRP, IL6, ATOX1, KCNMA1, TRAF2, ELK1, CXCL1, VANGL2, MAP3K8, ATP1B1, PDHA1, PIAS3, IL1B, MMP7, CDH15, NCAM1, ANPEP, ADCY6, FRAT2, MAPK3, EFNA1, GUSB, NR3C2, RGS2, CLDN4, RAB5A, SDC4, ALCAM, ROCK2, STAT6, PPP1CB, UQCRFS1, PDGFA, IL7, MGLL, CXCL12, NEO1, EPRS1, CAMK1, FZD1, JUN, PXN, HLA-B, RUVBL1, SPHK2, AP2M1, VANGL1, CAMK2D, EXOC2, PARD3, COL1A2, TIAM1, TCF7, APC2, GNAI2, CACNA1S, MAP2K6, NLN, NFASC, PAK6, VEGFA, PRKCE, RALB, PPP3CB, MMAB, PRLR, FGF13, PPP2CA, COL4A6, RYR1, RYR2, ITGA2B, BAD, MAPK13, PIK3CB, HLA-DPA1, COX7C, CLDN23, TNFSF11, NSF, GLI2, MT2A, ABL1, ATP7A, FAAH, TNF, ARHGDIB, LEPR, CACNA2D4, ADRB2, CNTNAP1, NFKBIB, WNT9A, RAB11B, SPRY1, COL6A2, ARAF, FTH1, GNAQ, AXIN2, CD22, NRCAM, RASA3, CREB3L2, CDC42, STEAP2, SLC5A1, GNG4, BIRC3, TNFRSF11A, CXCR1, STAT5B, RASGRF2, MAPK11, ITGB2, RAB23, CTBP1, LIFR, CXCL11, COL6A1, DTX2, SCN1B, IL22RA1, FTL, PTK2, GUCY1B1, LRRC4B, JUNB, STXBP1, GNA13, DTX3, SLC30A1, LAMA4, CXCL3, PLCB2, RASGRP3, ATP6V1H, DYNC1LI1, CCL20, PIAS4, MAPKAPK2, COL5A3, COL11A1, PPP1R12A, DNM2, PLCB3, RALA, ADRA1B, IL18R1, IL4R, DKK1, WNT10B, PDGFRA, EPHA2, CXXC4, SFRP1, BCL2L1, SFN, PPP3R1, KITLG, RASGRF1, RALBP1, DVL3, CSF3, CD86, CACNA1C, TRPV6, GNA11, PPP2R3A, JAK3, CFLAR, IL23A, MYLK4, IRF1, HLA-DOB, CCL5, AKT3, PRICKLE1, CPLX1, SDC2, PRKCD, CLTCL1, MAPK14, GRK5, SUFU, CD38, RPS6KA4, NECTIN1, ACTB, VEGFB, TNC, ARHGEF1, EIF4E, DTX1, MYC, SLC26A6, HMOX1, LAMA1, SIGLEC1, GLI1, KIT, ATP6V1E1, NOTCH3, PIK3CA, SGK1, SCNN1B, SPRED3, GABRA2, PRICKLE2, KCNJ2, CSF1, FZD5, MAP2K5, RRAS, HLA-DRA, NKD1, STX4, LFNG, PPP3CA, HDAC1, MAML3, CSF2, BMP2, CLCF1, RASGRP1, CLTC, WNT11, PTPRM, HLA-A, IL12A, APH1B, PRKCQ, RASAL2, PGAM5, DYNC1I1, EGLN2, PRKCA, DLL1, PRKACA, UQCRB, ATP1A1, NFATC2, SLC8A1, AP2A1, PPOX, CYC1, KCNMB4, COX6B2, TCIRG1, RASA2, EIF4EBP1, COL6A3, KSR1, RPS6KB2, CD274, SPN, IL12RB2, MAML2, PLA2G4C, ESR1, CASP7, ATP2A2, COL27A1, BCL3, WNT4, GPC4, CRKL, MKNK2, NHERF2, ADCY7, TBK1, WNT3, CAMK4, RHOA, STAM2, ITGA3, IL6ST, PPP2CB, HKDC1, HMMR, GABRE, FGFR3, JAM2, COX5A, BRAF, GLG1, FYN, OSMR, DCTN2, NRXN2, ALDOA, GRIN2A, CACNG8, GNAI3, GUCY1A1, IFNAR2, THBS1, STK4, CXCL8, ARHGEF12, COX4I1, LEF1, RAP1B, CTNNBIP1, PDK1, TF, MAGI2, CADM3, CXCR2, RAC1, CD8A, CACNA2D3, ADAM17, IFNGR1, LRP6, MT1M, TCF7L2, LAMA2, ALAS1, CXCL14, COX6B1, AFDN, PRKAG2, ITPR2, FZD10, PRKAB2, CASP10, RGL1, NCOR2, CCND2, MEF2C, FOXO4, IL24, COX8A, COX6C, PLA2G2A, CSNK2A1, SENP2, CREM, MT1X, CLDN15, CXCL10, FGF5, IL15, EDN1, IL21R, PFKL, CDKN1B, MAP3K5, COL4A4, GRK6, SELPLG, HHIP, CALCRL, FECH, NGFR, ACTC1, PPARD, AP2B1, SMO, SOCS6, AQP3, COL5A2, MRAS, CCL27, CCL2, RGL2, PPP2R2A, CSNK1D, NRAS, NCF1, NEGR1, WNT2B, TNNT2, PAK1, ARRB1
Column: 41598_2017_19010_MOESM15_ESM.xlsx-ZsG_vs_LN1-Unnamed_230
Caption: and interactions with the extracellular matrix (ECM) than ZsG cells (Supplementary Tables 7A and **7B**)  Supplementary table 7B

Paper: PMC5792437 (part 33 of 66)
